Source: Rummagene, which extracts columns of genes from supplementary tables. Genes are given as human symbols even where the study used another organism, and not in the table's order.

Genes (30): PRKCG CDK2 IKBKB ZAP70 PRKCQ PRKACA CDK1 MAPK10 PRKCA PRKCZ PRKDC MAPK3 PRKAA1 PRKCB CDK9 CDK7 MAP3K1 GSK3B CDK4 PRKD1 PRKAA2 MAPK1 PRKCI CDK5 PRKCD PRKG1 MAPK7 MAP4K5 PRKCE MAP2K2
Column: jci-133-170169-s178.xlsx-Figure_4E-Unnamed_4; jci-133-170169-s178.xlsx-Figure_13F-Unnamed_2
Caption: Supporting data values

Paper: PMC10645378
